Gene lists read by software from the paper's tables and supplementary files (Rummagene). Names were converted to human gene symbols, whatever the organism studied; row order is not kept.

Genes (1917): AASDHPPT ABCA1 ABHD17A ABHD2 ABHD5 ABRAXAS2 ABTB1 ABTB2 ABTB3 ACADVL ACAP2 ACIN1 ACOD1 ACOT7 ACOX1 ACSL4 ACSL6 ACTA2 ACTB ACTG1 ACTN1 ACTN4 ACTR2 ADAM17 ADAM19 ADAM8 ADAMDEC1 ADAR ADD1 ADD3 ADGRE1 ADGRE3 ADGRE5 ADGRG3 ADGRL2 ADORA2A ADORA2B AFF1 AFF4 AGBL3 AGFG1 AGTRAP AHCTF1 AHCY AK3 AKAP13 AKIRIN2 ALCAM ALDH2 ALDH3B1 ALDOA ALOX5 ALOX5AP ALPK1 ALPL AMD1 AMDHD2 AMPD3 AMZ2 ANAPC1 ANKFY1 ANKRD11 ANKRD12 ANKRD13A ANKRD17 ANKRD22 ANKRD33B ANKRD37 ANKRD44 ANKS1A ANO10 ANP32A ANP32B ANTXR2 ANXA1 ANXA11 ANXA3 ANXA5 AOAH AP3B1 AP3S1 AP5B1 APBB1IP APH1B APPL2 APRT AQP9 AREG ARF1 ARF3 ARF4 ARG2 ARGLU1 ARHGAP15 ARHGAP25 ARHGAP26 ARHGAP30 ARHGAP4 ARHGAP9 ARHGDIA ARHGDIB ARHGEF1 ARHGEF18 ARHGEF2 ARID1B ARID3A ARID4A ARID4B ARID5A ARID5B ARIH1 ARL11 ARL14EP ARL6IP1 ARL6IP5 ARL8B ARPC2 ARPC3 ARPC4 ARPC5 ARPP19 ARRB1 ARRB2 ARRDC3 ARRDC4 ARSB ARSG ASAP1 ASH1L ASRGL1 ASS1 ASTL ATAD1 ATAD2B ATF1 ATF3 ATF4 ATF6 ATF7IP ATG2A ATG3 ATG4D ATOSA ATP11B ATP1A1 ATP1B1 ATP2B1 ATP5F1B ATP5F1E ATP5ME ATP5MF ATP5MG ATP5MJ ATP5PD ATP5PF ATP6AP2 ATP6V0A1 ATP6V0B ATP6V0D1 ATP6V0E1 ATP6V1A ATP6V1B2 ATP6V1C1 ATP6V1E1 ATP6V1F ATP6V1G1 ATP7A ATP8B4 ATP9A ATRN ATXN1 ATXN7 AUH AZIN1 B2M B3GNT5 BABAM2 BACH1 BACH2 BASP1 BATF BATF3 BAX BAZ1A BAZ2B BBLN BBX BCAS4 BCL2A1 BCL2L1 BCL2L11 BCL2L15 BCL3 BCL6 BFSP2 BHLHE40 BIN2 BIRC2 BIRC3 BLOC1S1 BMP2K BMX BRAF BRD2 BRD7 BRI3 BRWD1 BRWD3 BST1 BTBD9 BTF3 BTG1 BTG3 BUD31 C1GALT1 C3 C5AR1 C5AR2 CA12 CAB39 CADM1 CALCOCO2 CALM1 CALM2 CALM3 CAMK2D CAMK2G CAP1 CAPG CAPN1 CAPNS1 CAPZA1 CARD19 CARHSP1 CASP1 CASP4 CASS4 CAST CBL CCDC112 CCDC146 CCDC167 CCDC186 CCDC69 CCDC82 CCL16 CCL3 CCL4 CCL5 CCND3 CCNDBP1 CCNL1 CCNT1 CCPG1 CCR1 CCRL2 CD101 CD14 CD164 CD24 CD244 CD274 CD300A CD300LB CD36 CD37 CD44 CD46 CD47 CD48 CD53 CD55 CD63 CD68 CD69 CD81 CD82 CD9 CDA CDC14B CDC42EP3 CDC42SE2 CDC5L CDH23 CDIPT CDK14 CDK17 CDK2AP2 CDK6 CDKN1A CDKN2AIP CDKN2D CDS2 CEBPD CELF2 CEP120 CERS2 CFAP54 CFD CFL1 CFLAR CFP CHCHD3 CHD1 CHD4 CHD7 CHI3L1 CHIC2 CHKA CHMP2A CHMP4B CHMP5 CHP1 CHST11 CHSY1 CHTOP CIB1 CITED2 CKAP4 CLCN7 CLEC12A CLEC16A CLEC4A CLEC4D CLEC4E CLEC5A CLEC7A CLIC1 CLINT1 CLIP1 CLK1 CLK4 CLTC CMTM6 CMTM7 CMTR1 CNBP CNDP2 CNN2 CNOT1 CNOT2 CNOT4 CNOT6L CNP CNPY3 CNR2 COA1 COP1 COPE CORO1A CORO2A CORO7 COTL1 COX14 COX17 COX4I1 COX5B COX6B1 COX7A1 COX7A2 COX7A2L COX8A COXFA4 CPD CPEB2 CPEB3 CPEB4 CPNE2 CPNE3 CPT1A CREB1 CREBL2 CREBRF CREG1 CREM CRISP3 CRISPLD2 CRKL CSF1 CSF2RB CSF3R CSGALNACT2 CSK CSNK1A1 CSNK1G3 CSNK2B CSRNP1 CST3 CTNNA1 CTSA CTSB CTSD CTSF CTSS CTSZ CUL3 CUX1 CXCL16 CXCL2 CXCL3 CXCL5 CXCL8 CXCR1 CXCR2 CXCR4 CYB5R1 CYB5R4 CYBA CYBB CYC1 CYFIP2 CYLD CYP3A4 CYRIA CYRIB CYSTM1 CYTH4 CYTIP DACH1 DAGLB DAP DAPP1 DARS1 DBI DBN1 DCAF11 DCAF12 DCAF8 DCBLD1 DCK DCSTAMP DCTN2 DDA1 DDIT3 DDIT4 DDX17 DDX21 DDX27 DDX3X DDX5 DDX6 DEDD2 DEF6 DEFB1 DENND10 DENND4A DENND5A DERA DGKD DGKG DGKZ DHRS3 DHRS9 DHX34 DHX58 DIP2B DIXDC1 DMXL2 DNAJA1 DNAJB1 DNM2 DOCK11 DOCK2 DOCK4 DOCK8 DPY19L3 DPYD DRAM1 DTX3L DUSP1 DUSP16 DUSP2 DUSP4 DUSP6 DYM DYNC1I2 DYNLL1 DYNLRB1 DYNLT3 DYRK1A DYSF E2F2 E2F3 EAF1 ECE1 EDEM1 EEF2 EFHD2 EGLN1 EGR1 EHD1 EIF1 EIF1AX EIF2AK2 EIF2AK3 EIF3G EIF3J EIF4A1 EIF4A3 EIF4E3 EIF4G2 EIF4G3 EIF5 EIF5B ELANE ELF1 ELF2 ELL2 ELMO1 ELOB EMB EMC3 EMD EMILIN2 EMP3 ENO1 ENY2 EP300 EPAS1 EPB41 EPC2 EPG5 ERBIN ERO1A ETNK1 ETS2 ETV6 EVI2A EVI2B EVI5 EYA3 EZH1 EZH2 EZR F5 FADD FAF1 FAM135A FAM168B FAP FAR1 FAS FAU FBXL5 FBXO11 FBXO38 FBXO9 FBXW2 FCAR FCER1G FCGR3A FCHO2 FCHSD2 FCN1 FEM1C FERMT3 FES FGD3 FGD4 FGFR1OP2 FGGY FGL2 FGR FHL3 FIP1L1 FIS1 FKBP11 FKBP1A FLI1 FLII FLNA FLOT1 FLOT2 FMNL1 FMNL3 FNBP1 FNBP4 FNDC3A FNDC3B FNIP1 FNIP2 FOS FOSL2 FOXO3 FOXP1 FOXRED1 FRY FTH1 FTL FURIN FUS FXYD5 FYB1 G6PD GAB2 GAB3 GABARAP GABARAPL1 GABARAPL2 GADD45A GADD45B GADD45G GALNT1 GALNT10 GANC GAPDH GAPT GAPVD1 GBE1 GBP5 GCLC GGT5 GIGYF2 GIT2 GLCCI1 GLIPR1 GLIPR2 GLRX GLTP GMCL1 GMFG GMIP GNA13 GNAI2 GNAI3 GNB2 GNG2 GNG5 GNG7 GPAT3 GPAT4 GPATCH8 GPBP1 GPCPD1 GPHN GPI GPR137B GPR146 GPR84 GPR87 GPX1 GRAMD2B GRB2 GRINA GRK2 GRN GSAP GSDMD GSK3B GSN GSR GTF2B GTF2E2 GYG1 GYS1 H1-2 H2AC18 H2AJ H2BC14 H3-3A H3-3B HBP1 HCK HCLS1 HEATR5B HEBP1 HECA HECW2 HELZ HERC1 HERC3 HERC5 HERC6 HERPUD1 HERPUD2 HES1 HIF1A HIP1R HIPK1 HIPK3 HIVEP3 HK3 HLX HM13 HMGB1 HMGB2 HMGCR HMOX1 HMOX2 HNRNPA2B1 HNRNPC HNRNPD HNRNPDL HNRNPF HNRNPH3 HNRNPM HNRNPR HNRNPU HNRNPUL1 HOPX HP HPCAL1 HRH2 HSD11B1 HSDL2 HSH2D HSP90AA1 HSP90AB1 HSPA1A HSPA5 HSPA8 HSPB1 HSPBAP1 HTATIP2 HYCC1 HYPK ICAM1 ID2 IER2 IER3 IER3IP1 IER5L IFI35 IFI6 IFIH1 IFIT1 IFIT2 IFIT3 IFIT5 IFITM1 IFITM3 IFNAR1 IFNAR2 IFNGR1 IFNGR2 IFRD1 IGF1R IGF2R IGSF6 IK IKBKB IL10RB IL13RA1 IL15 IL15RA IL16 IL17REL IL18 IL18BP IL18R1 IL18RAP IL1A IL1B IL1R2 IL1RAP IL1RN IL2RA IL2RG IL33R IL4R IL6R IL6ST IMPA2 INKA1 INPP4A INTS6 IPCEF1 IPMK IQGAP1 IQSEC1 IRAK2 IRF1 IRF2 IRF2BP2 IRF3 IRF7 IRF9 ISG15 ISG20 ITCH ITGA4 ITGAL ITGAM ITGB2 ITGB7 ITM2B ITM2C ITPR2 IVNS1ABP JAGN1 JAK1 JAK2 JAML JAZF1 JMJD1C JMJD6 JPT1 JUN JUNB KAT2B KAT6A KAT6B KAT8 KCNJ2 KCTD11 KDELR2 KDM2A KDM3A KDM3B KDM4A KDM6B KHNYN KIAA0232 KIAA0513 KIF13B KIF5B KLF10 KLF13 KLF5 KLF6 KLF7 KLHL2 KLHL22 KLHL8 KMO KMT2C KMT2E KPNA1 KTN1 LACTB LAMB3 LAMP1 LAMTOR1 LAMTOR2 LAMTOR4 LAMTOR5 LAPTM4A LAPTM5 LASP1 LAT2 LBR LCN2 LCP1 LCP2 LDHA LDHB LENG8 LFNG LGALS3 LGALS3BP LGALS9 LIMD2 LIMK2 LIPA LIPM LITAF LMNB1 LNPEP LONRF3 LPCAT2 LPIN2 LRCH1 LRCH4 LRIF1 LRRFIP1 LRRFIP2 LRRK2 LSP1 LST1 LTB LTBR LTF LUC7L3 LY75 LY96 LYN LYST M6PR MACROH2A1 MAEA MAF1 MAFG MAML2 MAML3 MAN1A1 MAP1LC3A MAP2K2 MAP3K1 MAP3K11 MAP3K3 MAP3K5 MAP3K8 MAP4K4 MAPK1 MAPK14 MAPK6 MAPKAPK2 MAPRE1 MARCHF6 MARCHF8 MARCKS MARCKSL1 MARK3 MATR3 MAX MB21D2 MBD2 MBNL1 MBP MCEMP1 MCF2L2 MCL1 MCTP1 MCTP2 MCU MDM2 ME2 MED12L MED13L MEF2A MEFV MEGF9 METRNL METTL9 MFNG MGAM MGAT5 MGLL MGST1 MICU1 MID1IP1 MIDN MIEN1 MIER1 MIF MINDY1 MINDY2 MITF MKLN1 MKNK1 MKRN1 MLXIP MMP9 MOB3A MON2 MORC3 MORF4L2 MOSPD3 MOV10 MPG MPHOSPH8 MPP1 MRPL54 MRPS6 MS4A7 MS4A8 MSL1 MSN MSRA MSRB1 MT-ATP6 MT-ND2 MT-ND4 MTDH MTMR3 MTMR9 MTPN MX1 MX2 MXD1 MXD4 MYD88 MYH9 MYL12A MYL12B MYL6 MYLIP MYO1F MYO1G MYO5A MYO9B N4BP1 N4BP2L2 NABP1 NACA NADSYN1 NAGLU NAIP NAMPT NAPRT NCAPD2 NCEH1 NCF1 NCF2 NCF4 NCKAP1L NCLN NCOA2 NCOA4 NDEL1 NDFIP2 NDRG1 NDUFA1 NDUFA8 NDUFB1 NDUFB10 NDUFB11 NDUFB7 NDUFB9 NDUFS4 NDUFV2 NDUFV3 NECTIN2 NEDD9 NEK6 NFAM1 NFE2 NFE2L2 NFKB1 NFKB2 NFKBIA NFKBID NFKBIE NFKBIZ NHERF1 NHSL2 NIBAN1 NIBAN3 NIN NINJ1 NINJ2 NIPBL NLRC5 NLRP3 NMI NOAZFP NOD1 NOP10 NOTCH2 NPAS2 NPC1 NPEPPS NR3C1 NR4A1 NR4A2 NR4A3 NRDC NSMCE1 NSMCE2 NT5C2 NT5C3A NT5DC2 NUB1 NUCLEOLIN NUDT3 NUDT4 NUDT7 NUMB NUP50 NUP98 NUPR1 NXPE3 OAZ1 OAZ2 OCSTAMP ODC1 OLR1 ORAI1 ORAI2 OSBPL8 OSBPL9 OSER1 OSM OSTF1 OSTM1 OTUB1 OXSR1 P2RY12 P4HA1 PABPC1 PABPN1 PACS1 PACSIN2 PADI3 PADI4 PAFAH1B1 PAG1 PAIP2 PAK1 PAK2 PAM PAN3 PAPSS1 PAPSS2 PARD3 PARL PARM1 PARP10 PARP11 PARP12 PARP14 PARP8 PARP9 PARVG PATL1 PAXX PBX2 PBXIP1 PCBP4 PCF11 PCMT1 PCNA PCNX1 PCOLCE PDCD10 PDCD1LG2 PDE3B PDE4B PDE4D PDK3 PDLIM2 PDLIM5 PDXK PDZD8 PEAK1 PELI1 PFDN5 PFKFB3 PFKFB4 PFN1 PGA5 PGAM1 PGD PGK1 PGLYRP1 PGS1 PHACTR1 PHACTR2 PHF1 PHF12 PHF20L1 PHF21A PHIP PHLPP1 PHOSPHO1 PIAS1 PIAS2 PICALM PIGB PIK3AP1 PIK3CA PIK3CD PIK3R5 PILRA PIM1 PIM3 PIP5K1A PIP5K1B PKM PKN1 PLAU PLAUR PLCB1 PLCL2 PLD1 PLEC PLEK PLEKHA2 PLEKHB2 PLEKHM3 PLEKHO1 PLEKHO2 PLIN2 PLIN3 PLP2 PLSCR2 PLSCR3 PLXDC2 PLXNC1 PMAIP1 PMF1 PML PNP PNPT1 PNRC1 PNRC2 POLB POLD4 POLR2A POLR2J POLR2K POMP POR PPARD PPDPF PPIB PPIF PPM1A PPM1H PPP1CA PPP1R12A PPP1R15A PPP1R16B PPP1R18 PPP1R2 PPP1R35 PPP1R3B PPP2R5A PPP2R5C PPP3CA PPP3R1 PQBP1 PRAM1 PRDM1 PRDX5 PRDX6 PRELID1 PREX1 PRKAA1 PRKAG1 PRKCB PRKCH PRKD3 PRODH PROK2 PRPF18 PRR5L PRRC2C PSAP PSEN1 PSENEN PSMA2 PSMA6 PSMA7 PSMB4 PSMB8 PSMB9 PSMC1 PSME1 PSME2 PSME3IP1 PSME4 PSMF1 PSPC1 PSTPIP1 PSTPIP2 PTAFR PTBP1 PTBP3 PTEN PTGES3 PTGS2 PTK2B PTMA PTMS PTP4A2 PTPN1 PTPN12 PTPN18 PTPN2 PTPN5 PTPN6 PTPRC PTPRE PTPRJ PTPRR PTX3 PUM2 PVR PXK PXN PYCARD PYGL QKI QTMAN R3HCC1L R3HDM4 RAB11A RAB11FIP1 RAB1A RAB20 RAB24 RAB27A RAB31 RAB3D RAB3GAP1 RAB3IP RAB4B RAB5IF RAB7A RAB8A RAB8B RAB9A RABAC1 RABGEF1 RAC1 RAC2 RACK1 RAD21 RAF1 RALB RALGAPA2 RAN RAP1A RAP1B RAP1GAP2 RAP2B RAPGEF1 RAPGEF6 RARA RASA2 RASGEF1B RASGRP2 RASSF3 RASSF5 RBBP6 RBCK1 RBKS RBM45 RBM47 RBMS1 RBPJ RBX1 RC3H2 RCC2 RCL1 RCOR1 RCSD1 REEP3 REL RELB RELL1 RENBP RESF1 RETN RETREG2 RGCC RGL2 RGS14 RGS18 RGS19 RGS2 RGS9 RHOA RHOG RHOH RHOQ RIC1 RICTOR RIDA RIGI RILPL2 RIN3 RIOK3 RIPK1 RIPOR2 RLF RNASE6 RNASET2 RNF10 RNF111 RNF114 RNF13 RNF130 RNF139 RNF144B RNF145 RNF149 RNF150 RNF181 RNF19A RNF19B RNF24 RNF38 RNF41 RNGTT RNH1 RNMT RNPEPL1 ROCK1 RPA2 RPL10 RPL11 RPL12 RPL13 RPL13A RPL14 RPL15 RPL17 RPL18 RPL18A RPL19 RPL21 RPL23 RPL23A RPL24 RPL26 RPL27 RPL28 RPL29 RPL30 RPL32 RPL35 RPL35A RPL36 RPL37 RPL37A RPL38 RPL39 RPL6 RPL7A RPLP0 RPLP1 RPLP2 RPS11 RPS12 RPS13 RPS18 RPS19 RPS19BP1 RPS2 RPS20 RPS21 RPS23 RPS24 RPS25 RPS26 RPS27 RPS27A RPS28 RPS29 RPS3 RPS3A RPS4X RPS5 RPS6 RPS6KA2 RPS7 RPS9 RPSA RRAGC RSAD2 RSBN1 RSBN1L RSPRY1 RSRC2 RTN3 RUBCNL RUNX1 RUNX2 RYR1 S100A10 S100A11 S100A12 S100A8 S100A9 SAFB SAFB2 SAG SAMD9 SAMSN1 SAP18 SAP30 SAPCD1 SAR1A SARS1 SAT1 SBNO1 SCARB1 SCARB2 SCFD2 SCP2 SDCBP SDHB SDS SDSL SEC14L1 SEC61G SEC62 SEC63 SECISBP2L SELENOK SELENOS SELL SELPLG SEM1 SEMA4A SEMA4D SENP2 SENP6 SEPTIN5 SERF2 SERINC2 SERPINB1 SERPINB4 SERPINE1 SERTAD1 SERTAD3 SESN2 SET SF3B1 SFPQ SFT2D1 SGK1 SGMS1 SGPP1 SH2D3C SH3BGRL SH3BGRL3 SH3KBP1 SHFL SIK1 SIK3 SIPA1 SIPA1L1 SIRPA SIRT1 SKAP2 SKIL SLA SLAMF6 SLC11A1 SLC11A2 SLC12A6 SLC16A12 SLC16A3 SLC20A1 SLC24A3 SLC25A16 SLC25A19 SLC25A3 SLC25A33 SLC25A36 SLC25A37 SLC25A6 SLC28A3 SLC2A13 SLC2A3 SLC2A6 SLC2A9 SLC30A4 SLC31A2 SLC36A1 SLC37A1 SLC39A8 SLC40A1 SLC45A4 SLC66A2 SLC6A9 SLC7A11 SLC8A1 SLC8B1 SLCO3A1 SLCO4C1 SLMAP SMAP2 SMARCA5 SMC3 SMDT1 SMG1 SMG6 SMG8 SMIM29 SMIM3 SMPDL3A SNAP23 SNAPC1 SNF8 SNRK SNRPD2 SNRPN SNW1 SNX10 SNX18 SNX3 SOAT1 SOD2 SON SORL1 SOS1 SP110 SP140L SP3 SPAG9 SPCS3 SPEN SPI1 SPIDR SPPL3 SPSB2 SPTSSA SQOR SQSTM1 SRA1 SREK1 SRGN SRI SRPK2 SRPRA SRRM2 SRSF7 SSH2 SSR1 SSR2 ST13 ST3GAL3 ST3GAL6 ST6GALNAC4 ST7L ST8SIA4 STAG2 STAM2 STARD3NL STAT1 STAT2 STAT3 STAT5B STAU1 STEAP4 STK10 STK17A STK17B STK24 STK26 STK38 STK38L STK4 STK40 STMP1 STOM STX11 STX2 STX4 STX6 STX7 STXBP2 STXBP5 SUCLG2 SUCO SUDS3 SULT1A1 SUMO2 SUSD3 SUSD6 SVIL SWT1 SYK SYNE1 SYNGR2 SYNJ1 SYS1 SYTL3 TACC3 TAF10 TAGAP TAGLN2 TALDO1 TANK TAP1 TAP2 TAPBP TAPT1 TARM1 TARS1 TASL TATDN1 TAX1BP1 TAX1BP3 TBC1D1 TBC1D10B TBC1D10C TBC1D14 TBC1D23 TBC1D5 TBC1D7 TBC1D8 TBCC TBL1X TBL1XR1 TBXAS1 TCIRG1 TCN1 TDRD7 TEC TENT2 TENT4B TESC TEX2 TFDP2 TG TGFA TGFB1 TGFBI TGFBR1 TGFBR2 TGIF1 TGM3 THBD THOC2 TIAM1 TIAM2 TIFA TIMP2 TIPARP TIPE2 TKT TLE4 TLR2 TLR4 TM6SF1 TMA7 TMBIM1 TMBIM4 TMBIM6 TMCC1 TMED3 TMED9 TMEM120A TMEM131 TMEM131L TMEM135 TMEM140 TMEM14C TMEM156 TMEM164 TMEM167A TMEM229B TMEM256 TMEM258 TMEM33 TMEM41B TMEM50A TMEM59 TMEM71 TMEM87A TMEM87B TMEM9 TMOD3 TMSB10 TMSB4X TNFAIP3 TNFAIP6 TNFAIP8 TNFRSF1B TNFSF14 TNIP1 TNRC18 TNRC6B TOLLIP TOMM20 TOP1 TOPORS TOR4A TOX TP53INP1 TPD52L2 TPI1 TPM3 TPM4 TPMT TPT1 TRA2A TRA2B TRAF1 TRAF3 TRAF3IP3 TRANK1 TRAPPC5 TREM1 TREML2 TRIB1 TRIM25 TRIM38 TRPS1 TSC22D3 TSC22D4 TSPAN2 TSPAN32 TSPO TTLL12 TUBA1B TUBB4B TUT7 TVP23B TWF2 TXN TXNIP TXNL1 TYK2 TYROBP U2SURP UAP1 UBA52 UBA7 UBAC2 UBALD2 UBAP1 UBB UBC UBE2A UBE2B UBE2D1 UBE2G1 UBE2H UBE2L3 UBE2L6 UBE2N UBE2Q2 UBE2R2 UBL3 UBL5 UBR1 UBR2 UBXN8 UCP2 UGP2 UMAD1 UNC119 UNC13D UPB1 UPP1 UQCC5 UQCRB UQCRC1 UQCRH USF2 USP15 USP18 USP25 USP3 USP32 UTP6 UVRAG VAPA VASP VAT1L VAV3 VCF1 VCL VCPIP1 VDAC2 VDAC3 VDR VEGFA VIM VMP1 VNN2 VPS13B VPS26A VPS28 VPS29 VPS41 VPS54 VSIG10L VSIR VSTM1 VTI1B WAC WARS1 WASF2 WBP2 WDFY3 WDFY4 WDR1 WDR26 WDR7 WDR73 WIPF1 WIPI1 WIPI2 WLS WNK1 WSB1 XAF1 XDH XIAP XPO6 XRCC4 XRN1 XRN2 YBX1 YIPF4 YPEL3 YWHAB YWHAE YWHAG YWHAZ ZBTB7A ZC3H10 ZC3H12A ZC3H12C ZC3HAV1 ZDHHC2 ZDHHC20 ZDHHC7 ZEB1 ZEB2 ZFAND3 ZFAND6 ZFP36 ZFP36L1 ZFP91 ZFYVE28 ZMAT2 ZNF148 ZNF217 ZNF292 ZNF414 ZNF451 ZNF638 ZNF654 ZNF706 ZNFX1 ZRANB1 ZRANB2 ZSWIM6 ZYX
Column: 41598_2025_96657_MOESM5_ESM.xlsx-SuppTable2-gene

Paper: PMC11993596
